Paper: PMC9576874
Source: Rummagene, which extracts columns of genes from supplementary tables. Genes are given as human symbols even where the study used another organism, and not in the table's order.

Column: DataSheet1.docx-0-Gene; DataSheet1.docx-1-Gene_name
Caption: Click here for additional data file
Genes (18): ACYP2 CTC1 CXCR4 DCAF4 GAPDH KRT80 LEPR MYLIP NXPH2 RTEL1 SIRT3 SIRT5 SIRT6 SLC6A3 SOD2 STN1 TPH2 ZNF676

Column: DataSheet1.docx-2-SNP_gene
Caption: Click here for additional data file
Genes (11): ACYP2 CTC1 CXCR4 DCAF4 GAPDH KRT80 LEPR SIRT3 SIRT5 SIRT6 ZNF676

Column: DataSheet1.docx-2-CpG_gene
Caption: Click here for additional data file
Genes (18): ACYP2 ANKRD24 ARHGEF15 CTC1 DCAF4 DNAJC6 DPF3 LCT LEPR LRRC34 MYNN NCAPD2 SIRT5 TAPBPL TMEM107 VAMP1 VAMP2 ZNF257

Column: DataSheet1.docx-3-Gene
Caption: Click here for additional data file
Genes (5): ARHGEF15 DCAF4 SIRT5 VAMP1 ZNF257
